Gene lists read by software from the paper's tables and supplementary files (Rummagene). Names were converted to human gene symbols, whatever the organism studied; row order is not kept.

Genes (35): ABCB1, ADAM19, AHR, CA2, CCND2, CCR4, CD83, CISH, CXCL10, DHRS3, ETV4, ICOS, IFITM3, IL13, IL2RA, IRF4, KLF6, LIF, LRIG1, MUC1, MYC, NFKBIZ, ODC1, PIM1, PUS1, SLC29A2, SOCS1, SPRED2, ST3GAL4, TNFRSF8, TNFRSF9, TNFSF10, UCK2, UMPS, XBP1
Column: CAS-113-684-s008.docx-0-RGS16
Caption: LMY1 cell lines. Genes with the highest enrichment (leading‐edge subset) are listed in Table **S5**  Table S5  Click here for additional data file

Genes (17): ATF3, BTG3, CEBPB, CXCL10, DUSP2, DUSP4, FOSL1, HBEGF, ICAM1, IL6, INHBA, KLF6, LIF, PHLDA2, TNF, TNFRSF9, YRDC
Column: CAS-113-684-s008.docx-0-MYC
Caption: LMY1 cell lines. Genes with the highest enrichment (leading‐edge subset) are listed in Table **S5**  Table S5  Click here for additional data file

Genes (26): BYSL, CDK4, DUSP2, EXOSC5, FASTKD4, GNL3, GRWD1, IMP4, IPO4, MAP3K6, MCM4, MPHOSPH10, MYBBP1A, NOLC1, PES1, PPAN, PPRC1, PUS1, RABEPK, RCL1, SLC29A2, SRM, TCOF1, TFB2M, WDR43, WDR74
Column: CAS-113-684-s008.docx-0-MYC_1
Caption: LMY1 cell lines. Genes with the highest enrichment (leading‐edge subset) are listed in Table **S5**  Table S5  Click here for additional data file

Paper: PMC8819293
